Paper: PMC13628415 (part 1 of 2)
Gene lists read by software from the paper's tables and supplementary files (Rummagene). Names were converted to human gene symbols, whatever the organism studied; row order is not kept.

Column: IMCB-104-896-s001.pdf-0-Unnamed_1
Genes (58): ADGRG1 AKR1C3 AREG CCL4 CCL5 CD160 CD2 CD247 CD38 CD3D CD3E CD3G CD44 CHST2 CLIC3 CMC1 COTL1 CTSD CX3CR1 DSTN DUSP2 FCER1G FGFBP2 FOS GPR183 GZMB GZMH GZMK IFITM3 IGFBP7 IL2RB IL32 IL7R ITGB1 KLRB1 KLRC1 KLRC2 LAIR2 LGALS1 LTB MYOM2 NKG7 PIK3R1 PPDPF PRDM1 PRF1 PTMS S100A4 S100A6 SELL SPON2 TCF7 TPT1 VIM XCL1 XCL2 ZBTB38 ZFP36L2

Column: IMCB-104-896-s005.pdf-0-gene_name_fina
Genes (351): A2M AAAS AAK1 AAMP AASDHPPT AASS ABAT ABCA1 ABCA7 ABCB6 ABCB8 ABCC10 ABCC2 ABCC3 ABCC4 ABCD1 ABCD4 ABCE1 ABCF1 ABCF3 ABCG1 ABHD1 ABHD11 ABHD14A ABHD14B ABHD17A ABHD17B ABHD4 ABI3 ABI3BP ABL2 ABLIM3 ABT1 ABTB1 ABTB2 ACAA1 ACACA ACAD8 ACAD9 ACADS ACADVL ACAT1 ACBD3 ACBD4 ACBD6 ACD ACE ACER3 ACOT7 ACOT8 ACOT9 ACOX1 ACP2 ACP3 ACP5 ACSF2 ACSL1 ACSL3 ACSL4 ACSL6 ACSS1 ACSS2 ACTG1 ACTL10 ACTN1 ACTR1A ACTR6 ACTR8 ACVR1 ACVR1B ACVR2A ACY1 ADA ADAM15 ADAM19 ADAM8 ADAM9 ADAMTS1 ADAMTS10 ADAMTS14 ADAMTS15 ADAMTS17 ADAMTSL4 ADAMTSL5 ADAP1 ADAP2 ADARB2 ADCK5 ADCY6 ADCY7 ADD1 ADGRA3 ADGRD1 ADGRE5 ADGRF1 ADGRG1 ADGRG5 ADGRG6 ADGRL2 ADHFE1 ADI1 ADK ADM ADORA2A ADPRHL1 ADPRM ADRB2 ADRM1 ADSL ADSS1 AEBP1 AFAP1L2 AFDN AFF3 AFF4 AFG3L2 AFMID AGAP2 AGBL2 AGFG1 AGFG2 AGK AGPAT2 AGPAT3 AGPAT4 AGPS AGRN AHCY AHNAK2 AHR AHRR AIF1 AIG1 AIMP1 AIMP2 AIP AJM1 AJUBA AK2 AK4 AK9 AKAP1 AKAP12 AKAP13 AKAP17A AKAP6 AKAP7 AKAP8L AKAP9 AKNA AKR1A1 AKR1B1 AKR1C3 AKT1S1 AKT3 ALCAM ALDH16A1 ALDH18A1 ALDH1A1 ALDH1A2 ALDH1A3 ALDH2 ALDH3A2 ALDH3B1 ALDH7A1 ALDOA ALDOC ALG1 ALG12 ALG13 ALG14 ALG5 ALG8 ALKBH4 ALKBH6 ALKBH7 ALOX5 ALPK1 ALS2CL AMD1 AMIGO1 AMOTL2 AMPD3 AMZ1 ANAPC1 ANAPC13 ANAPC15 ANAPC5 ANAPC7 ANGPTL4 ANGPTL6 ANK3 ANKEF1 ANKMY1 ANKRD12 ANKRD13D ANKRD27 ANKRD33B ANKRD34A ANKRD37 ANKRD39 ANKRD49 ANKRD50 ANKRD52 ANKRD54 ANKRD6 ANKRD9 ANKS6 ANKZF1 ANLN ANO9 ANP32B ANPEP ANTXR2 ANXA2 ANXA2R ANXA3 ANXA5 ANXA8 AOPEP AP1B1 AP1G2 AP1M1 AP1S1 AP1S2 AP1S3 AP3S1 AP4B1 AP4M1 AP5B1 AP5Z1 APBA3 APEX1 APEX2 APH1A APH1B APLP1 APLP2 APMAP APOA1 APOBEC3A APOBEC3B APOBEC3C APOBEC3D APOBEC3F APOBEC3G APOBR APOC1 APOC2 APOE APOL3 APP AQP1 AQP9 ARAF ARAP1 ARAP3 AREG ARF4 ARFGAP2 ARFGEF3 ARFRP1 ARHGAP11A ARHGAP12 ARHGAP21 ARHGAP22 ARHGAP23 ARHGAP24 ARHGAP25 ARHGAP27 ARHGAP28 ARHGAP29 ARHGAP32 ARHGAP42 ARHGAP44 ARHGAP5 ARHGAP8 ARHGAP9 ARHGEF1 ARHGEF10L ARHGEF11 ARHGEF17 ARHGEF2 ARHGEF3 ARHGEF35 ARHGEF40 ARHGEF5 ARHGEF7 ARID1A ARID2 ARID4A ARID4B ARIH2 ARL1 ARL15 ARL2 ARL4A ARL4C ARL4D ARL5B ARL6IP5 ARMC10 ARMC5 ARMC9 ARMCX1 ARMCX2 ARNT2 ARPC1A ARPIN ARRDC1 ARRDC2 ARRDC3 ARRDC4 ASAH1 ASAP1 ASAP2 ASAP3 ASB3 ASB6 ASB8 ASCC3 ASCL2 ASF1A ASMTL ASPH ASPHD2 ASPM ASRGL1 ASS1 ASTE1 ATAD2 ATF3 ATF4 ATF5 ATF6 ATF7IP ATG13 ATG16L2 ATG4B ATG4D ATG9A ATIC ATM ATP11A ATP13A3 ATP1A1 ATP1B1 ATP23 ATP2A2 ATP2B1 LMTK1

Column: IMCB-104-896-s005.pdf-1-ATP2C1
Genes (351): ATP5F1E ATP5MF-PTCD1 ATP5PD ATP5PF ATP5PO ATP6AP2 ATP6V0A1 ATP6V0C ATP6V1C1 ATP6V1C2 ATP6V1H ATP8B1 ATP8B4 ATRIP ATRN ATRX AURKA AURKB AVL9 AVPR2 AXIN2 AXL AZI2 AZIN1 B3GALNT1 B3GALT4 B3GALT6 B3GAT3 B3GNT5 B3GNT9 B4GALNT1 B4GALNT3 B4GALT2 B4GALT3 B4GALT5 B4GALT6 BACC1 BACE1 BACE2 BACH2 BAG3 BAIAP2 BAIAP2L1 BAMBI BANK1 BANP BASP1 BAZ1B BAZ2B BBS5 BCAM BCAR1 BCAR3 BCAS1 BCAS3 BCAT1 BCCIP BCDIN3D BCKDHB BCKDK BCL11A BCL11B BCL2A1 BCL2L2 BCL7A BCLAF1 BCO2 BCOR BDH2 BEST1 BEX3 BHLHE41 BICC1 BIK BIN2 BIRC3 BIRC5 BLNK BLOC1S3 BLOC1S4 BLOC1S5 BLTP2 BLVRB BMAL1 BMAL2 BMF BMP1 BMP2K BMP8A BNIP3 BNIP3L BOD1L1 BOLA1 BORCS6 BPNT2 BPTF BRD3 BRD3OS BRI3 BRI3BP BSDC1 BSPRY BST1 BST2 BTBD1 BTBD19 BTBD3 BTBD6 BTD BTF3 BTF3L4 BTG1 BTG3 BTK BTN2A1 BTN2A2 BTN3A2 BTN3A3 BUB1 BUB1B BUB3 BYSL BZW2 C10orf143 C11orf68 C11orf98 C12orf43 C12orf75 C14orf119 C15orf40 C15orf62 C16orf54 C16orf86 C17orf67 C19orf12 C19orf25 C19orf38 C19orf47 C19orf84 C1QA C1QB C1QBP C1QC C1R C1S C1orf115 C1orf159 C1orf174 C1orf198 C1orf21 C1orf216 C1orf35 C1orf54 C1orf56 C2 C20orf204 C20orf96 C21orf91 C22orf39 C2CD2 C2orf42 C2orf68 C3 C3orf18 C4A C4B C5orf15 C5orf34 C6orf132 C6orf47 C8orf76 C9orf40 C9orf72 C9orf78 CA11 CA12 CA2 CA5B CAB39L CABLES1 CABYR CACNB3 CACUL1 CALCOCO1 CALCRL CALD1 CALHM2 CALM2 CALML4 CALR CALU CAMK2D CAMK2N1 CAMK4 CAMSAP2 CANX CAPG CAPN10 CAPRIN1 CAPZA2 CARD10 CARD11 CARD16 CARD19 CARD6 CARD8 CARD9 CARMIL1 CARMIL3 CARNMT1 CARNS1 CASC3 CASK CASP2 CASP6 CASP7 CASP8AP2 CASTOR2 CATSPER1 CATSPERB CAV1 CAV2 CAVIN1 CAVIN3 CBLB CBLL1 CBR4 CBS CBX3 CBX6 CBX7 CCAR2 CCDC102A CCDC106 CCDC107 CCDC112 CCDC12 CCDC134 CCDC136 CCDC141 CCDC142 CCDC149 CCDC157 CCDC159 CCDC28A CCDC28B CCDC30 CCDC32 CCDC43 CCDC47 CCDC50 CCDC59 CCDC6 CCDC61 CCDC69 CCDC77 CCDC80 CCDC85B CCDC85C CCDC86 CCDC88A CCDC88B CCDC88C CCDC92 CCDC97 CCDC9B CCL20 CCL5 CCL8 CCM2 CCN1 CCN2 CCNA2 CCNB1 CCNB2 CCNC CCND1 CCNDBP1 CCNE1 CCNE2 CCNJL CCNL1 CCNYL1 CCR1 CCR2 CCR5 CCR6 CCR9 CCS CCSAP CCSER2 CCT2 CCT4 CCT5 CCT6A CCT8 CD101 CD109 CD14 CD151 CD160 CD163 CD180 CD1D CD200 CD24 CD244 CD247 CD276 CD28 CD2AP CD2BP2 CD300C CD300E CD300LB CD300LF CD302 CD33 CD36 CD4 CD46 CD55 CD58 CD59 CD6 CD63 CD69 CD74 CD79A CD79B CD81 CD82 CD84 CD86 CD9 CD93 CD96 CDA CDAN1 CDC20 CDC25A CEP15 CHLSN COXFA4L3 DEMA1 DRC2 FERRY3 LTAP1 NICOL1 PGCKA1 VMA22

Column: IMCB-104-896-s005.pdf-2-CDC26
Genes (350): CDC34 CDC37L1 CDC42 CDC42BPA CDC42BPB CDC42BPG CDC42EP1 CDC42EP3 CDC42EP4 CDC42SE2 CDC45 CDC6 CDCA2 CDCA5 CDCA7 CDCA7L CDCA8 CDCP1 CDH1 CDH2 CDH23 CDH24 CDH3 CDH6 CDHR1 CDHR3 CDIP1 CDIPT CDK1 CDK10 CDK11A CDK14 CDK17 CDK18 CDK2AP1 CDK2AP2 CDK6 CDKN1A CDKN1C CDKN2A CDKN2B CDKN3 CDON CDPF1 CDV3 CEACAM1 CEACAM21 CELF1 CELSR1 CEMIP CENPA CENPE CENPF CENPM CENPT CENPU CENPW CEP170 CEP19 CEP250 CEP350 CEP55 CEP70 CEP78 CEP83 CEP85 CERK CERS4 CERS5 CERS6 CES1 CETN2 CFB CFD CFH CFI CFL2 CFLAR CFP CGN CGNL1 CHCHD10 CHCHD3 CHCHD4 CHCHD6 CHDH CHEK1 CHFR CHI3L2 CHID1 CHKA CHKB CHML CHMP2B CHMP3 CHMP6 CHMP7 CHN1 CHRNB1 CHST12 CHST15 CHST2 CHSY1 CHTF18 CHTF8 CHUK CIAO1 CIAO3 CIAPIN1 CIITA CILP CIP2A CIT CITED2 CITED4 CKAP2L CKAP4 CKB CKLF CKLF-CMTM1 CKS1B CKS2 CLBA1 CLCC1 CLCN5 CLDN1 CLDN12 CLDN15 CLDN4 CLDN7 CLDND1 CLDND2 CLEC10A CLEC12A CLEC2B CLEC2D CLEC4A CLEC5A CLEC7A CLIC2 CLIC3 CLIC4 CLIC5 CLIP3 CLK1 CLK3 CLK4 CLMN CLN3 CLN5 CLNK CLOCK CLP1 CLPB CLSPN CLTA CLTC CLU CMBL CMKLR1 CMSS1 CMTM1 CMTM4 CMTM6 CMTM7 CNDP2 CNIH1 CNKSR1 CNKSR3 CNN2 CNN3 CNNM3 CNOT4 CNPPD1 CNPY2 CNPY4 CNR2 CNTLN CNTN4 COA4 COA5 COA7 COASY COBLL1 COG4 COG8 COL12A1 COL13A1 COL16A1 COL18A1 COL1A1 COL1A2 COL27A1 COL3A1 COL4A2 COL4A4 COL5A1 COL5A2 COL6A1 COL8A1 COL8A2 COL9A2 COLEC12 COLGALT1 COLGALT2 COMMD10 COMMD3 COMMD5 COMT COPA COPG1 COPRS COPS2 COPS5 COPZ2 COQ10A COQ2 COQ8A COQ8B COQ9 CORO1B CORO2A CORO6 COTL1 COX16 COX19 COX20 COX4I1 COX5A COX6C COX7A2 COX7B COX7C COX8A CP CPAMD8 CPE CPEB2 CPEB4 CPM CPNE1 CPNE2 CPNE8 CPPED1 CPSF3 CPSF4 CPVL CPXM1 CR1 CRABP2 CRACR2B CRADD CRBN CREB1 CREB3 CREB5 CREBBP CREBRF CREBZF CREG1 CRELD1 CRIM1 CRIP2 CRISPLD2 CRKL CRLS1 CROCC CRPPA CRTAM CRTAP CRTC2 CRY1 CRY2 CRYAB CRYBG1 CRYBG3 CRYGS CS CSDE1 CSE1L CSF1 CSF1R CSF2RA CSF2RB CSGALNACT1 CSK CSNK1A1 CSNK1D CSNK1G1 CSNK1G2 CSRNP1 CSRP1 CSRP2 CST3 CST7 CSTF1 CSTF3 CTBP1 CTC1 CTCF CTDP1 CTDSPL CTIF CTNNA1 CTNNAL1 CTNNBIP1 CTNND1 CTR9 CTSA CTSB CTSF CTSH CTSK CTSL CTSW CTSZ CTTN CTTNBP2NL CTU1 CUEDC1 CUL5 CUL7 CUL9 CUTC CUX1 CWF19L2 CX3CR1 CXADR CXCL16 CXCL2 CXCR2 CXCR3 CXCR5 CXXC1 CXXC5 CYB561 CYB561D1 CYB5B CYB5R1 CYB5R2 CYBB CYBRD1 CYCS CYFIP1 CYFIP2 CYLD CYP2S1 CYRIA MT-CO1 MT-CO3

Column: IMCB-104-896-s005.pdf-3-CYSTM1
Genes (346): CYTH1 CYTH3 CZIB DAAM2 DAB2IP DACH1 DAG1 DAP DAPK1 DAPK3 DAPP1 DARS1 DAXX DBN1 DBNDD2 DBP DCAF1 DCAF13 DCAF5 DCAF6 DCAF7 DCBLD2 DCK DCLRE1C DCN DCPS DCTN4 DDAH2 DDIAS DDR1 DDTL DDX1 DDX10 DDX19A DDX20 DDX21 DDX23 DDX28 DDX3X DDX60L DEDD DEGS1 DENND10 DENND1A DENND2D DENND5A DENND6A DEPDC1B DEPDC5 DEPP1 DEPTOR DERA DERL3 DES DEXI DFFB DGKD DGKH DGKK DGKQ DGKZ DGUOK DHCR24 DHFR2 DHPS DHRS1 DHRS13 DHRS7 DHRS9 DHX16 DHX38 DHX57 DIAPH2 DIAPH3 DICER1 DIP2A DIP2C DIPK1A DIPK2A DIS3L2 DISC1 DISP2 DIXDC1 DLG1 DLGAP5 DMAP1 DMD DMKN DMTN DMXL2 DNAAF10 DNAAF9 DNAH1 DNAH10 DNAH14 DNAJA1 DNAJA4 DNAJB1 DNAJB11 DNAJB6 DNAJC10 DNAJC13 DNAJC14 DNAJC17 DNAJC19 DNAJC21 DNAJC22 DNAJC25 DNAJC28 DNAJC3 DNAJC4 DNAJC6 DNAJC7 DNAJC8 DNAL1 DNASE1 DNHD1 DNM1 DNM1L DNM2 DNM3 DNMT1 DNMT3B DNPH1 DOCK1 DOCK4 DOCK6 DOCK7 DOCK9 DOK1 DOK3 DOK7 DOLK DONSON DPCD DPEP2 DPF2 DPH7 DPP4 DPY19L3 DPY19L4 DPYSL3 DRAM1 DRAM2 DRG2 DROSHA DSC2 DSC3 DSCC1 DSE DSG2 DSP DST DSTYK DTD1 DTD2 DTHD1 DTNBP1 DTX4 DUS1L DUSP1 DUSP11 DUSP18 DUSP19 DUSP22 DUSP28 DUSP3 DUSP5 DUSP6 DVL2 DYNC1LI2 DYNC2LI1 DYNLT3 DYRK1B DYRK3 E2F4 E4F1 EAPP EARS2 EBAG9 EBI3 EBNA1BP2 EBPL ECE1 ECHDC3 ECHS1 ECM1 ECPAS ECT2 EDARADD EDC3 EDC4 EDEM1 EDEM3 EED EEF1A1 EEF1AKMT2 EEF1B2 EEF1G EEF2 EEFSEC EEPD1 EFCAB11 EFEMP1 EFEMP2 EFHC2 EFHD2 EFNA1 EFNB1 EFNB2 EFR3A EGFL8 EGFR EGLN2 EGLN3 EGR1 EGR3 EHBP1 EHBP1L1 EHD2 EHD4 EHHADH EHMT1 EHMT2 EI24 EID2B EID3 EIF1 EIF1AX EIF2A EIF2AK2 EIF2B3 EIF2B4 EIF2S2 EIF2S3 EIF3C EIF3D EIF3E EIF3H EIF3I EIF3J EIF3K EIF3L EIF3M EIF4A1 EIF4A2 EIF4A3 EIF4EBP3 EIF4ENIF1 EIF4G1 EIF4G2 EIF5 ELF2 ELF3 ELL ELL2 ELMO2 ELMO3 ELMOD3 ELOC ELOF1 ELOVL5 ELP5 EMC6 EMC9 EMD EMID1 EMILIN1 EMILIN2 EML1 EML2 EML3 EMP1 EMP2 EMSY ENAH ENDOD1 ENDOG ENDOV ENG ENO1 ENOSF1 ENPP2 ENPP4 ENSA ENTPD6 ENTPD7 ENY2 EOMES EPAS1 EPB41 EPB41L2 EPB41L3 EPG5 EPHA2 EPHB2 EPHB3 EPHB4 EPHX1 EPN1 EPN2 EPS8 EPS8L1 EPS8L2 EPSTI1 ERBB3 ERC1 ERCC3 ERCC6L EREG ERGIC1 ERGIC3 ERI2 ERLIN1 ERLIN2 ERMN ERO1A ERP44 ERRFI1 ESD ESR1 ESRP2 ETF1 ETFRF1 ETS2 ETV3 ETV5 ETV6 EVC EVI5 EVL EVPL EXD2 EXD3 EXO1 EXO5 EXOC1 EXOC2 EXOC5 EXOC6B EXOSC1 EXOSC3 EXOSC4 EXOSC8 EXT1 EXTL2

Column: IMCB-104-896-s005.pdf-4-EXTL3
Genes (346): DRC4 EZH1 EZR F13A1 F2R F2RL1 F3 F8 FABP5 FADD FAH FAM110A FAM110B FAM110C FAM111B FAM114A1 FAM117A FAM120B FAM135A FAM13A FAM13B FAM149B1 FAM162A FAM171A1 FAM174A FAM174B FAM177A1 FAM193B FAM20A FAM20B FAM20C FAM217B FAM219B FAM234A FAM241A FAM241B FAM32A FAM3A FAM43A FAM53B FAM76B FAM78A FAM89B FAM91A1 FANCE FANCF FANCG FANCL FAR1 FAR2 FARP1 FARSB FAS FASLG FASTK FASTKD2 FAU FBF1 FBL FBLIM1 FBLN1 FBLN2 FBLN5 FBN1 FBP1 FBXL14 FBXL15 FBXL16 FBXL18 FBXL2 FBXL6 FBXL8 FBXO27 FBXO31 FBXO34 FBXO42 FBXO48 FBXO6 FBXO9 FBXW5 FBXW8 FCGR1A FCGR2B FCGRT FCHO1 FCHO2 FCHSD1 FCHSD2 FCMR FCN1 FCRL3 FERMT2 FEZ1 FEZ2 FGD2 FGD3 FGD4 FGD6 FGF22 FGFBP2 FGFR2 FH FHL1 FHL2 FHL3 FHOD1 FILIP1L FIS1 FITM2 FKBP10 FKBP11 FKBP14 FKBP1A FKBP4 FKBP9 FKTN FLAD1 FLNB FLNC FLOT1 FLOT2 FLRT2 FLT3 FLYWCH1 FMC1 FMN1 FMNL1 FMNL2 FMNL3 FMO5 FN1 FN3K FN3KRP FNBP1L FNBP4 FNDC3A FNDC3B FNTB FOLR2 FOS FOSB FOSL1 FOXJ2 FOXM1 FOXO1 FOXO3B FOXP1 FOXRED2 FPR1 FRAS1 FRAT1 FRK FRMD3 FRMD4A FRMD4B FRMD8 FRRS1 FSCN1 FSD1L FSIP1 FSIP2 FSTL1 FSTL3 FTH1 FTL FUCA2 FURIN FUS FUT1 FUT2 FUT8 FXR1 FXR2 FYN FZD1 FZD5 FZD6 G3BP1 G6PC3 GAA GAB1 GAB2 GABARAPL1 GABARAPL2 GABPB1 GADD45A GADD45B GAK GAL3ST4 GALE GALNT10 GALNT12 GALNT3 GALNT4 GALT GAPDH GAPT GAREM2 GARS1 GAS1 GAS2L1 GAS2L3 GAS6 GASK1B GATA3 GATA6 GATM GBA2 GBE1 GBGT1 GBP2 GBP4 GCA GCAT GCC1 GCDH GCHFR GCLM GCNA GCNT1 GCNT2 GCNT3 GCOM1 GCSH GDAP1 GDE1 GDF11 GDF15 GDI2 GEMIN6 GEMIN7 GFI1 GFOD1 GFOD2 GFPT1 GFPT2 GGCT GGCX GGH GID4 GIMAP1 GIMAP2 GIMAP4 GIMAP5 GIMAP6 GIMAP7 GIMAP8 GIN1 GINM1 GINS1 GINS2 GIPC1 GIPC3 GIPR GIT1 GIT2 GJA1 GJB2 GK GK5 GLA GLB1 GLB1L GLCCI1 GLCE GLE1 GLI3 GLMP GLP1R GLRX GLUL GLYCTK GM2A GMDS GMFB GMIP GMPR GMPS GNA11 GNA15 GNAI1 GNAL GNAQ GNAS GNB1L GNB4 GNE GNG10 GNG12 GNG2 GNG7 GNL2 GNL3 GNLY GNPNAT1 GNPTAB GOLGA7 GOLGA8R GOLT1B GON4L GORASP1 GPAM GPANK1 GPAT3 GPATCH11 GPATCH8 GPBAR1 GPC1 GPCPD1 GPD1L GPD2 GPI GPKOW GPNMB GPR108 GPR137 GPR141 GPR15 GPR157 GPR160 GPR161 GPR174 GPR18 GPR180 GPR25 GPR27 GPR3 GPR34 GPR68 GPR82 GPR84 GPRC5A GPRC5B GPRC5C GPS2 GPSM1 MIMS2 POFUT4 RUMY2 RUMY4 SACK1D SACK1H SIRAL1 SIRAL2 TIMCC ZBED8L

Column: IMCB-104-896-s005.pdf-5-GPSM2
Genes (345): GPX1 GPX3 GPX8 GRAMD1A GRAMD2B GRAP GRAP2 GRB10 GRHL1 GRIK4 GRINA GRK2 GRK3 GRK5 GRN GRTP1 GSDMD GSDME GSN GSPT1 GSS GSTCD GSTM2 GSTO2 GSTP1 GTF2F1 GTF2H3 GTF2IRD1 GTF3C1 GTF3C5 GTPBP1 GTSE1 GXYLT1 GZMK H1-0 H1-3 H1-4 H2AX H2AZ1 H3-3B H3-7 H4C3 HACL2 HADHA HADHB HAGH HAMP HARBI1 HARS1 HARS2 HAUS3 HAUS8 HAVCR1 HBA2 HBEGF HBS1L HCAR1 HCK HDAC1 HDAC11 HDAC3 HDAC5 HDAC6 HDAC9 HDDC2 HDHD2 HDLBP HEATR1 HEATR4 HEATR9 HEBP2 HECA HECTD4 HELLS HENMT1 HERC2 HERPUD1 HERPUD2 HES6 HFE HGH1 HGS HHAT HIC1 HID1 HIF1AN HIGD1A HIGD2A HILPDA HINFP HINT2 HINT3 HIP1R HIPK1 HIPK2 HIPK3 HIRA HJURP HK2 HK3 HLA-A HLA-DMA HLA-DMB HLA-DOA HLA-DPA1 HLA-DPB1 HLA-DQA1 HLA-DQB1 HLA-DRA HLA-DRB1 HLA-DRB5 HLA-F HLA-G HLX HM13 HMCES HMG20B HMGA1 HMGA2 HMGB2 HMGB3 HMGCR HMGCS1 HMGN1 HMGN2 HMGN4 HMMR HMOX1 HMOX2 HNMT HNRNPA0 HNRNPA1 HNRNPC HNRNPDL HNRNPH1 HNRNPLL HOMER1 HOMER2 HOMER3 HOOK1 HOOK3 HOPX HOXA5 HOXA9 HOXB7 HPRT1 HPS6 HRH1 HRH2 HS2ST1 HS3ST1 HS3ST3B1 HSBP1 HSBP1L1 HSD17B12 HSD17B4 HSD17B7 HSD3B7 HSDL2 HSF4 HSP90AA1 HSP90AB1 HSP90B1 HSPA12A HSPA13 HSPA1A HSPA1B HSPA2 HSPA4 HSPA5 HSPA6 HSPA8 HSPA9 HSPB1 HSPB8 HSPD1 HSPE1 HSPE1-MOB4 HSPG2 HSPH1 HTRA2 HVCN1 HYLS1 HYOU1 IARS1 IARS2 IBTK ICA1 ICAM1 ICAM2 ICOSLG ID1 ID4 IDE IDH1 IDH3A IDNK IDO1 IDS IER2 IER3 IFFO1 IFI27 IFI27L1 IFI30 IFI44 IFI44L IFI6 IFIT1 IFIT2 IFITM3 IFNAR1 IFNG IFNGR2 IFRD2 IFT122 IFT57 IFTAP IGF2BP2 IGF2R IGFBP2 IGFBP3 IGFBP4 IGFBP6 IGFLR1 IGHMBP2 IGSF9 IK IKBKG IKZF1 IKZF2 IKZF3 IL10 IL13RA1 IL15 IL16 IL17D IL17RB IL17RC IL17RD IL18 IL18RAP IL1B IL1R1 IL1RAP IL21R IL23R IL27RA IL2RA IL2RB IL2RG IL33R IL4I1 IL6ST IL9R ILDR2 ILF3 ILK ILKAP ILRUN IMMP2L IMP3 IMPA2 IMPACT IMPDH1 IMPDH2 INAFM2 INAVA INF2 ING4 INIP INPP1 INPP4A INPP4B INPP5A INPP5D INPP5E INPP5F INPP5K INSR INTS15 INTS5 INTS6 INTS7 INVS IP6K1 IP6K2 IPMK IPO11 IPO13 IPO4 IPO5 IPO7 IQANK1 IQCK IQGAP3 IQSEC2 IRAG2 IRAK2 IRAK3 IRF1 IRF2 IRF3 IRF4 IRS2 ISCU ISOC2 IST1 ISY1 ISYNA1 ITGA10 ITGA2 ITGA3 ITGA5 ITGA6 ITGAD ITGAL ITGAV ITGB1 ITGB3 ITGB4 ITGB5 ITGB8 ITIH4 ITIH5 ITK ITPKB ITPRID2 ITPRIPL1 ITPRIPL2 ITSN1 ITSN2 JADE2 JADE3 JAG1 JAG2 JAGN1 JAK1 JDP2 JMJD4 JMJD7-PLA2G4B JPT2 JRK JUN KLHL27

Column: IMCB-104-896-s005.pdf-6-JUNB
Genes (305): BRD10 CIMAP2 JUND JUP KANK1 KANK2 KANK3 KANSL2 KAT5 KAT6A KATNAL1 KATNB1 KAZN KBTBD11 KBTBD3 KBTBD4 KBTBD6 KBTBD7 KCNC4 KCND1 KCNE3 KCNJ15 KCNK12 KCNK5 KCNMA1 KCNMB1 KCNN4 KCNQ1 KCNQ5 KCNS1 KCTD1 KCTD12 KCTD13 KCTD21 KCTD3 KCTD7 KDELR1 KDELR2 KDELR3 KDM2B KDM5C KDM6A KDM8 KDSR KEAP1 KHDRBS1 KHK KHNYN KIAA0825 KIAA1328 KIAA2013 KIDINS220 KIF11 KIF14 KIF15 KIF18A KIF18B KIF1B KIF20A KIF21B KIF23 KIF27 KIF2A KIF2C KIF4A KIF5B KIF9 KIFC1 KIFC3 KIN KIR3DL2 KIRREL1 KIZ KLC4 KLF10 KLF11 KLF12 KLF13 KLF4 KLF5 KLF6 KLHDC3 KLHDC4 KLHDC7B KLHDC8B KLHL15 KLHL17 KLHL21 KLHL22 KLHL25 KLHL28 KLHL29 KLHL35 KLHL36 KLHL6 KLK10 KLK11 KLK7 KLRB1 KLRC1 KLRC3 KLRC4 KLRD1 KLRF1 KLRG1 KLRK1 KMT2A KMT2E KNL1 KNSTRN KPNA1 KPNA2 KRABD2 KRABD5 KRCC1 KREMEN1 KRT18 KRT19 KRT5 KRT7 KRT73 KRT8 KRT86 KRTCAP3 KTN1 KYAT1 LACC1 LAIR2 LAMA1 LAMA4 LAMA5 LAMB1 LAMB2 LAMB3 LAMC1 LAMC2 LAMP2 LAMP3 LAMTOR4 LANCL2 LAP3 LAPTM4A LAPTM4B LARP1 LARP1B LARP4 LARP6 LARS1 LAT LAT2 LATS1 LAX1 LBH LBR LCAT LCK LCN2 LDHA LDHD LDLR LDLRAD3 LDLRAD4 LEAP2 LEPROT LEPROTL1 LFNG LGALS3 LGALS3BP LGALS9 LGMN LGR4 LHFPL2 LIF LILRA2 LILRA4 LILRA5 LILRA6 LILRB2 LILRB3 LILRB4 LILRB5 LIM2 LIMA1 LIMD2 LIMK1 LIMK2 LIMS1 LIN37 LIN52 LIN7B LIN7C LINGO2 LIPA LIPC LIPG LITAF LIX1L LMAN1 LMBR1L LMNA LMNB1 LMO2 LMO7 LNPEP LOC102724428 LOC728743 LONP1 LONRF1 LOX LOXL1 LOXL2 LOXL3 LOXL4 LPAR1 LPAR5 LPCAT2 LPGAT1 LPIN3 LPP LPXN LRATD2 LRCH3 LRFN1 LRFN4 LRIF1 LRIG3 LRMDA LRP1 LRP10 LRP11 LRP2BP LRP5 LRP6 LRPPRC LRRC1 LRRC14 LRRC25 LRRC3 LRRC34 LRRC37B LRRC42 LRRC43 LRRC45 LRRC46 LRRC59 LRRC61 LRRC75A LRRC8B LRRK1 LRRN1 LRRN2 LRRN4 LSM10 LSM4 LSM5 LSR LST1 LTA4H LTBP1 LTBP2 LTBR LTC4S LTO1 LTV1 LUC7L LUC7L3 LXN LY6G5C LY75-CD302 LY86 LY9 LY96 LYAR LYG1 LYNX1 LYRM7 LYSET LYSMD2 LYSMD4 LYST LYVE1 LYZ LZTR1 LZTS2 LZTS3 MACC1 MACF1 MACROH2A1 MAD2L1 MAD2L1BP MADD MAEA MAF1 MAFB MAGED1 MAGED2 MAGED4B MAGEH1 MAGI3 MAL MALL MAML1 MAML2 MAML3 NHSL3

Column: IMCB-104-896-s005.pdf-7-MAN1C1
Genes (334): MAN2A1 MAN2A2 MANSC1 MAP1A MAP1B MAP2K1 MAP2K3 MAP3K13 MAP3K14 MAP3K20 MAP3K21 MAP3K3 MAP3K7 MAP3K7CL MAP3K8 MAP4K2 MAP4K3 MAP4K4 MAP7 MAPK12 MAPK14 MAPK3 MAPK6 MAPK8IP1 MAPKAPK3 MAPKBP1 MAPRE2 MARCHF1 MARCHF6 MARCHF9 MARCKS MARCKSL1 MARCO MARF1 MARK2 MARS1 MARVELD1 MARVELD2 MAST3 MAT2A MAT2B MATCAP1 MATN2 MATR3 MAU2 MAX MB21D2 MBD1 MBD2 MBD3 MBD4 MBIP MBLAC2 MBOAT1 MBOAT2 MBOAT7 MBP MBTPS2 MCEE MCEMP1 MCF2L MCFD2 MCL1 MCM10 MCM3 MCM4 MCM5 MCM8 MCOLN3 MCRIP2 MCRS1 MCTP1 MCTP2 MCU MDK MDP1 MEA1 MEAF6 MECR MED10 MED11 MED12 MED12L MED15 MED17 MED18 MED22 MED23 MED28 MED30 MED7 MEF2A MEF2C MEGF6 MEIS1 MELK MELTF MEN1 MEPCE MERTK MEST MET METAP1 METAP2 METRNL METTL1 METTL13 METTL17 METTL18 MFAP1 MFAP2 MFNG MFSD1 MFSD12 MFSD2A MFSD6 MGAT5 MGLL MGP MGST1 MGST2 MGST3 MIA3 MICAL2 MICAL3 MICALL2 MICOS10 MID1 MID1IP1 MIDN MIF MIF4GD MIGA2 MILR1 MINDY2 MINDY4 MIOS MITD1 MITF MKI67 MKRN2 MLEC MLF1 MLLT10 MLLT3 MLXIPL MLYCD MMAA MMD MMEL1 MMGT1 MMP11 MMP14 MMP2 MMP9 MMS19 MN1 MOB1B MOB2 MOB3B MOCOS MOCS3 MOGS MON1A MON1B MORC3 MORF4L1 MORF4L2 MORN2 MOV10 MPDU1 MPEG1 MPG MPHOSPH6 MPHOSPH8 MPIG6B MPLKIP MPND MPP1 MPST MPZL1 MRAS MRC1 MRC2 MREG MRFAP1L1 MRGBP MRI1 MRM3 MROH6 MROH8 MRPL1 MRPL11 MRPL15 MRPL16 MRPL24 MRPL3 MRPL34 MRPL36 MRPL37 MRPL38 MRPL46 MRPL48 MRPL49 MRPL53 MRPL54 MRPL55 MRPS11 MRPS15 MRPS18B MRPS35 MRPS6 MRTFB MRTO4 MS4A4A MS4A6A MS4A7 MSANTD2 MSL3 MSLN MSR1 MSRA MSRB1 MSRB2 MSRB3 MST1R MT1E MT1X MT2A MTAP MTARC1 MTDH MTERF2 MTF2 MTFR1 MTFR2 MTG1 MTG2 MTHFD1 MTHFD1L MTHFD2 MTHFS MTHFSD MTIF2 MTM1 MTMR1 MTMR10 MTMR11 MTMR2 MTMR3 MTO1 MTPAP MTRFR MTSS1 MTUS1 MTX1 MTX2 MUC1 MUC16 MUC20 MUS81 MUTYH MVD MX1 MX2 MXD1 MXD4 MXRA5 MXRA7 MXRA8 MYADM MYBBP1A MYBL2 MYC MYCL MYDGF MYEF2 MYH10 MYH11 MYL6 MYL6B MYL9 MYLK MYO10 MYO1B MYO1C MYO1D MYO1E MYO5B MYO7A MYOF MYOM2 MYORG MYRF NAA15 NAA16 NAA35 NAA40 NAA50 NAA60 NAALADL1 NAB1 NACA NADK2 NAE1 NAF1 NAGA NAIP NAMPT NANS NAP1L1 NARF NARS1 NAT14 NATD1 NAV1 NBDY NBEA NBEAL1 NBEAL2 NBL1 NBPF12 NBPF20 NBPF3 NBPF8 NBR1 NCALD NCAM1 NCAPD2 NCAPG SAXO6 SLC61A1 SLC67A2 SLC75A1
